Gene lists read by software from the paper's tables and supplementary files (Rummagene). Names were converted to human gene symbols, whatever the organism studied; row order is not kept.

Genes (5): ATG5 BAX BCL2 SQSTM1 SRSF3
Column: ijms-24-08751.nxml--Antibody
Caption: milk for 1 h and incubated with various primary antibodies overnight at 4 °C (**Table 2**)  Primary antibodiesAnti-p53Anti-CASP3Anti-β-ActinSRSF3BCL2BAXLC3IISQSTM1ATG5

Paper: PMC10217930
